Paper: PMC8358054
Gene lists read by software from the paper's tables and supplementary files (Rummagene). Names were converted to human gene symbols, whatever the organism studied; row order is not kept.

Column: 41419_2021_4078_MOESM6_ESM.xlsx-Sheet1-Gene_sets_used_in_this_study_that_are_not_available_on_MSigDB
Caption: proteins, we first used RNA-seq to identify genes differentially expressed upon the downregulation of MLL**1**  Supplementary Table1
Genes (29): ASCC3, ATRX, BIVM, BRCA1, BRCC3, DCLRE1A, ERCC4, FANCF, FANCL, FANCM, GTF2H4, GTF2H5, LIG3, MSH2, NTHL1, PMS1, POLH, POLI, POLR2F, PRMT6, RAD50, RAD51C, RBM14, RUVBL1, SHPRH, SMC2, UNG, USP1, USP10

Column: 41419_2021_4078_MOESM6_ESM.xlsx-Sheet1-Unnamed_1
Caption: proteins, we first used RNA-seq to identify genes differentially expressed upon the downregulation of MLL**1**  Supplementary Table1
Genes (38): HOXA1, HOXA10, HOXA11, HOXA13, HOXA2, HOXA3, HOXA4, HOXA5, HOXA6, HOXA7, HOXA9, HOXB1, HOXB13, HOXB2, HOXB3, HOXB4, HOXB5, HOXB6, HOXB7, HOXB8, HOXB9, HOXC10, HOXC11, HOXC12, HOXC13, HOXC4, HOXC5, HOXC6, HOXC8, HOXC9, HOXD1, HOXD10, HOXD11, HOXD13, HOXD3, HOXD4, HOXD8, HOXD9

Column: 41419_2021_4078_MOESM6_ESM.xlsx-Sheet1-Unnamed_2
Caption: proteins, we first used RNA-seq to identify genes differentially expressed upon the downregulation of MLL**1**  Supplementary Table1
Genes (20): AGL, BCL2, GK5, GPX7, GREB1, HOXB2, HOXB5, IL20, MANBA, MAOA, NNT, OXR1, PHYH, PLOD2, PPARG, PTGR1, PTGR2, PYGL, SORD, TFF1

Column: 41419_2021_4078_MOESM6_ESM.xlsx-Sheet1-Unnamed_3
Caption: proteins, we first used RNA-seq to identify genes differentially expressed upon the downregulation of MLL**1**  Supplementary Table1
Genes (88): ARNT2, ASCL1, BACH2, BATF2, CERS4, CITED1, DBP, DLX1, DLX2, DMRTA2, E2F2, EBF4, EGR2, EGR3, EN2, ESRRG, FOXC1, FOXD2, FOXJ1, GRHL1, HES4, HES6, HEY1, HEY2, HMX3, HOXA13, HOXC10, HOXC4, HOXC5, HOXC6, HOXC9, HOXD1, IRX5, ISL2, KLF15, KLF4, LHX2, MEIS1, MEIS3, MITF, MSX1, MXI1, MYB, MYCL, NFATC1, NFIB, NKX2-2, NPAS2, NR4A2, NR4A3, NR5A2, NR6A1, OLIG1, OLIG2, ONECUT2, OSR1, OSR2, OTX1, PBX4, PITX1, POU3F2, POU3F3, PROX1, RFX4, SALL2, SALL3, SCML2, SETBP1, SHOX2, SIM2, SIX1, SIX2, SOX1, SOX2, SOX21, SOX5, SOX8, TBX2, TFAP2A, TP73, TUB, VAX2, ZEB2, ZIC4, ZNF219, ZNF395, ZNF467, ZNF704
